Gene lists read by software from the paper's tables and supplementary files (Rummagene). Names were converted to human gene symbols, whatever the organism studied; row order is not kept.

Genes (47): APOBEC3A ART3 ASPM C3AR1 CCDC146 CCDC80 CCL2 CENPF COL24A1 COL27A1 CXCL10 DAB2 FCRLA FGL2 FOXM1 GBP1 GBP4 GTSE1 HMGB2 IFI6 IFIT2 MSR1 MT-ATP6 MT-ATP8 MT-CO1 MT-CO3 MT-CYB MT-ND3 MT-ND4 MT-ND5 MT-ND6 NMU NUSAP1 OASL PBX1 PLK1 PRR11 RASGEF1B RIGI RSAD2 RSPO1 SPAG5 TEX29 TK1 TNFSF10 TNFSF13B TOP2A
Column: 41467_2024_48327_MOESM1_ESM.pdf-16-Gene

Genes (42): ASPM C19orf73 CCNB2 CDC6 CDT1 CENPF DTL E2F1 FAM111B GLI2 GRB10 GULP1 MCM10 MCM2 MCM4 MCM5 MKI67 MTUS2 NFATC1 OXCT2 PBX1 PCLAF RAD51B RALYL RASSF6 RIMBP2 RRM2 RSPO1 SHCBP1 SLC18A1 SLIT3 SPIB STMN1 STMN3 TAS1R1 TEX29 TOP2A TROAP UBE2C UHRF1 ZNF367 ZWINT
Column: 41467_2024_48327_MOESM1_ESM.pdf-17-Unnamed_0

Genes (30): ART3 ASPM CCL2 CENPF COL24A1 CXCL10 FCRLA FOXM1 GBP4 GTSE1 HMGB2 IFIT2 MT-ATP6 MT-ATP8 MT-CO1 MT-CO3 MT-CYB MT-ND3 MT-ND4 MT-ND5 MT-ND6 NMU NUSAP1 PBX1 PLK1 PRR11 RSAD2 SPAG5 TK1 TOP2A
Column: 41467_2024_48327_MOESM2_ESM.pdf-19-Gene

Genes (16): APOBEC3A C3AR1 CCDC146 CCDC80 COL27A1 DAB2 FGL2 GBP1 IFI6 OASL RASGEF1B RIGI RSPO1 TEX29 TNFSF10 TNFSF13B
Column: 41467_2024_48327_MOESM2_ESM.pdf-20-MSR1

Genes (15): ASPM CDC6 DTL E2F1 FAM111B MCM2 MCM4 MCM5 MKI67 PBX1 RASSF6 RRM2 STMN1 TOP2A UHRF1
Column: 41467_2024_48327_MOESM2_ESM.pdf-21-Unnamed_0

Genes (26): C19orf73 CCNB2 CDT1 GLI2 GRB10 GULP1 MCM10 MTUS2 NFATC1 OXCT2 PCLAF RAD51B RALYL RIMBP2 RSPO1 SHCBP1 SLC18A1 SLIT3 SPIB STMN3 TAS1R1 TEX29 TROAP UBE2C ZNF367 ZWINT
Column: 41467_2024_48327_MOESM2_ESM.pdf-22-CENPF

Genes (166): ADAMTSL1 ALCAM ANLN ANTXR2 AREG ARID5B ASF1B ATAD5 AURKB BARX2 BIRC5 BLNK BRIP1 BUB1B C11orf96 C21orf58 CCDC144A CCNA2 CD27 CDC25A CDC25C CDC45 CDCA2 CDCA3 CDCA4 CDCA5 CDCA8 CDK1 CDT1 CENPI CENPK CFAP54 CIT CITED2 CKAP2L CLIC2 CLSPN CNTN1 COBLL1 COL14A1 CPQ CPVL CYRIA DAPK1 DGKI DIAPH3 DIP2C DLC1 DLGAP5 DSCC1 DTL E2F1 E2F2 E2F8 ECT2 ESCO2 ESPL1 ESRRG EXO1 FAM111B FAM117B FBXO43 FNBP1 FOXM1 GAREM1 GINS1 GTSE1 H1-5 H3C2 H3C7 H3C8 HJURP HLA-DOB IFNGR1 IQGAP3 KCNMB2 KCNS3 KDM5B KDM7A KIF11 KIF15 KIF18B KIF23 KIF24 KIF2C KIF4A KIFC1 KLF4 KLF6 KLF7 KNL1 KSR1 LRRK2 LYPD6B MBNL2 MCM10 MEI1 MELK MFAP3L MGAT4C MKI67 MTUS1 NCAPG NCAPG2 NCAPH NCOA3 NDC80 NEIL3 NR3C2 NRG1 NUF2 NUSAP1 OTUD1 PAQR4 PBK PCLAF PELI1 PELI2 PKMYT1 PLK4 POC1A POLQ PRKN RAD51AP1 RAD54B RECQL4 REXO5 RNF130 RRAS2 RRM2 RTKN2 SAMD4A SAMSN1 SELENOM SHCBP1 SKA1 SKA3 SPC24 SPC25 SSPN STAP1 STIL STMN1 TACC3 TBC1D30 TCP11L2 TENM4 TICRR TJP1 TK1 TMEM156 TOP2A TPX2 TRIM2 TRIP13 TSHZ2 TTK TYMS UHRF1 USH2A WDR62 XRCC2 ZBTB10 ZBTB20 ZNF730 ZWINT
Column: 41467_2024_48327_MOESM5_ESM.xlsx-Sheet1-Unnamed_0

Genes (170): ABCA10 ABCA5 ADAMTSL1 ADGRB3 ALCAM AMPD1 ANKRD45 ANLN AREG ARHGAP11A ARHGAP11B ARHGAP32 ARHGEF39 ARID5B ASPM ATP8B3 AURKA AURKB BIRC5 BLNK BMF BUB1 BUB1B C11orf96 C21orf58 CCDC144A CCN2 CCNA2 CCNB1 CCNB2 CCNF CD27 CDC20 CDC25C CDCA2 CDCA3 CDCA8 CDH2 CDK1 CDKL4 CDKN3 CENPA CENPE CENPF CENPI CEP55 CIT CKAP2L CNTN1 COBLL1 COL14A1 CPVL CYRIA DAPK1 DEPDC1 DEPDC1B DGKI DIAPH3 DIP2C DLC1 DLGAP5 ECT2 ESPL1 ESRRG EYS FBXO43 FHIP1A FNBP1 FOXM1 GAREM1 GAS2L3 GRIK4 GRIN2B GRIP1 GTSE1 HBB HJURP HLA-DOB HMMR IFNGR1 IKZF5 INCENP IQGAP3 KCND2 KCNMB2 KHDRBS2 KIF11 KIF14 KIF18A KIF18B KIF20A KIF23 KIF2C KIF4A KIFC1 KLF7 KNL1 KNSTRN MBNL2 MFAP3L MGAT4C MID1 MKI67 MORC1 MTUS1 NCAPG NCAPH NDC80 NDRG1 NEDD4L NEIL3 NEK2 NR3C2 NUF2 NUSAP1 OSBPL10 OTUD1 PARPBP PBK PELI2 PIF1 PLK1 PMFBP1 PPARGC1A PRC1 PRKN PRR11 PTTG1 RACGAP1 RAPGEF5 REEP4 RNF130 RPS6KA2 RRAS2 RTKN2 RUMY4 SACK1D SAMSN1 SAPCD2 SCG5 SELENOM SGO1 SGO2 SKA1 SLC8A1 SORBS1 SPAG5 SPDL1 STAP1 TACC3 TBC1D30 TCP11L2 TENM1 TENM4 THSD7A TICRR TJP1 TMEM156 TOP2A TPX2 TRIM2 TROAP TSHZ2 TSPYL2 TTK TTLL7 UBE2C UBE2S USH2A ZBTB20
Column: 41467_2024_48327_MOESM6_ESM.xlsx-Sheet1-Gene

Genes (170): ABCA10 ACY3 ADAMTSL1 ADGRB3 ALCAM AOAH ARHGAP10 ARHGAP11A ARL6IP1 ASPM AURKA BARX2 BCAR3 BIRC5 BUB1 BUB1B CCDC144A CCDC34 CCL3 CCL5 CCNA2 CCNB1 CCNB2 CCNF CD70 CDC20 CDC25B CDC25C CDCA2 CDCA3 CDCA8 CDH2 CDKN3 CENPA CENPE CENPF CENPW CEP55 CKAP2 CKAP2L CKS1B CKS2 CNTN1 CPQ CTNNA3 CYRIA DAB1 DCK DEPDC1 DGKI DIP2C DLC1 DLGAP5 EFNA5 EPHA6 ERC2 ESRRG EYS FHIT FOXM1 GAB2 GRIK4 GRIP1 GTSE1 HJURP HMGB2 HMGB3 HMMR INCENP JPT1 KAZN KCND2 KCNMB2 KHDRBS2 KIF11 KIF14 KIF18B KIF20A KIF23 KIF2C KIF4A KIFC1 KLF4 KNL1 KNSTRN KSR1 LHX8 LRMDA LRRC4C LSAMP LYAR MAD2L1 MAGEA12 MAP2 MGAT4C MIS18A MKI67 MORC1 MTUS1 MUC1 NBEA NCAPD2 NCAPG NCAPH NDC80 NEK2 NIBAN1 NR3C2 NRG1 NRG3 NUF2 NUSAP1 PARD3B PATJ PBK PDE4B PDLIM3 PELI2 PHF19 PLK1 POC1A PRC1 PRKCE PRKG1 PRKN PRR11 PTMS PTPRM PTTG1 RACGAP1 RALYL REEP4 RIMS2 RNF130 SAPCD2 SCG5 SGO1 SGO2 SKA1 SLC8A1 SPAG5 SPC24 SPDL1 STK39 STMN1 SUSD2 SV2C TACC3 TENM3 TENM4 THSD7A TIAM1 TK1 TOP2A TPX2 TRIM2 TRIP13 TROAP TRPM3 TTK TUBA1B UBE2C UBE2S USH2A USP18 VAV3 WWOX ZBTB20 ZNF726 ZWINT
Column: 41467_2024_48327_MOESM7_ESM.xlsx-Sheet1-Gene

Genes (1422): ABCA1 ABCA12 ABCB4 ABCD1 ABI3BP ABTB3 ACADVL ACHE ACKR4 ACP3 ACTA2 ACVRL1 ACY3 ADA2 ADAM12 ADAM23 ADAMTS17 ADAMTS2 ADD3 ADGRD1 ADGRE1 ADGRG4 ADORA3 AFAP1L2 AFF3 AFG1L AGBL2 AGRN AIF1 AIG1 AJM1 AKAP3 AKAP6 AKR1B15 ALCAM ALDH2 ALG14 ALPK2 AMER1 AMH AMOT AMOTL1 ANAPC15 ANK1 ANKH ANKRD30BL ANKRD33B ANLN ANO2 ANXA1 ANXA6 APBA1 APLP2 APOBEC3A APOBEC3G APOBR APOL1 APOL2 APOL3 AQP3 ARAP2 ARFGAP3 ARHGAP11A ARHGAP11A-SCG5 ARHGAP11B ARHGAP12 ARHGAP20 ARHGAP25 ARHGAP32 ARHGAP33 ARHGEF10L ARHGEF11 ARHGEF3 ARHGEF39 ARL11 ARMC2 ART3 ASF1B ASIC1 ASIC2 ASIC5 ASPH ASPM ASRGL1 ATAD2 ATAD5 ATF3 ATP1A3 ATP23 ATP6V1H ATP8B1 ATP8B3 ATPSCKMT AURKA AURKB B3GNT2 BACH2 BAHCC1 BAIAP2L1 BAK1 BAMBI BANK1 BATF2 BBS12 BBS9 BCAS1 BCAT1 BHLHA15 BHLHE41 BICRA BIN2 BIRC5 BLZF1 BMP8A BNC2 BOLL BRSK2 BTK BTN2A1 BTN3A1 BTN3A3 BUB1B BUB1B-PAK6 C17orf67 C18orf54 C19orf73 C20orf204 C21orf58 C2orf66 C3 C3AR1 C3orf52 C4orf54 C5AR1 C8orf88 CACHD1 CACNA1A CACNA1E CACNA1I CACNA2D1 CALD1 CALHM5 CALU CANX CAPG CAPN14 CAPN6 CARD11 CARD16 CARD6 CARMIL2 CASP1 CASP4 CASZ1 CAV1 CBFA2T3 CBLB CBLIF CBX5 CCDC110 CCDC136 CCDC146 CCDC148 CCDC15 CCDC150 CCDC163 CCDC167 CCDC187 CCDC200 CCDC24 CCDC34 CCDC74A CCDC80 CCDC87 CCDC92B CCL1 CCL2 CCL3L3 CCL4 CCL4L2 CCL5 CCL7 CCL8 CCNA2 CCNB1 CCNB2 CCND3 CCNE2 CCNF CCNG1 CD109 CD200R1 CD200R1L CD274 CD300C CD33 CD34 CD4 CD40 CD5L CD68 CD69 CD79B CD80 CD81 CD82 CDC20 CDC42BPG CDC42EP2 CDC42EP5 CDC45 CDC6 CDCA2 CDCA3 CDCA4 CDCA5 CDCA8 CDH13 CDH22 CDH4 CDK1 CDK18 CDK19 CDK2AP2 CDKN1A CDKN1C CDKN2C CDKN3 CDT1 CEACAM1 CEMIP2 CENPE CENPF CENPI CENPK CENPM CENPU CENPW CEP128 CEP55 CEP57 CEP78 CERCAM CERK CERKL CES3 CFAP46 CFAP54 CFAP58 CFH CFLAR CH25H CHEK1 CHGA CHIT1 CHPF CHST11 CHTF18 CILK1 CIT CITED2 CKAP2 CKAP2L CLDN1 CLDN16 CLEC2B CLIC5 CLMN CLPTM1L CLU CMKLR1 CMPK2 CMTM4 CNIH3 CNTNAP4 COL20A1 COL24A1 COL27A1 COL7A1 COLEC12 COMTD1 CPA4 CREB3L2 CREBRF CREG2 CREM CRYZL2P-SEC16B CSAG1 CSAG2 CSAG3 CSF2RB CSGALNACT1 CSRNP1 CTAGE6 CTBP2 CTNNAL1 CTNND1 CTTNBP2NL CTXN3 CXCL10 CXCL11 CXCL8 CXCR4 CXXC4 CXorf38 CYBB CYP19A1 CYP21A2 CYP2C9 CYP2J2 CYP4B1 CYP4F11 CYSLTR1 CYTH4 DAB2 DAPP1 DBN1 DCX DDC DDIT4L DDO DDX60L DENND1C DEPDC1 DEPDC1B DERL3 DGKG DHFR DHRS13 DHRS2 DHRS3 DIAPH2 DIAPH3 DIP2A DIP2C DIPK2A DLC1 DLG3 DLGAP1 DLGAP5 DMRT2 DNA2 DNAH14 DOCK3 DOCK4 DPM3 DRAM1 DSCAML1 DSTN DTL DTX3L DUSP5 DYNC2I2 DYNLT1 DZIP1L E2F1 E2F2 E2F7 E2F8 EBF4 EBI3 ECM1 ECT2L EDA EEF1B2 EEF1G EEF2 EEIG1 EEIG2 EEPD1 EFCAB5 EFR3B EGFL7 EGFLAM EGR1 EIF3L ELF1 ELMO2 ELOA2 EMC9 EMCN EMP1 EMP2 EMX2 ENDOD1 ENG ENOSF1 EPB41L3 EPHB1 EPHX1 EPS8 EPSTI1 ERAP2 ERBB4 ERCC6L ERGIC1 ERICH3 ERVV-1 ERVV-2 ESCO2 ESPL1 ESPN ETV4 ETV7 EVI2A EVX2 EXO1 EXOC3L1 EZH2 F13A1 FAAH2 FAM107B FAM111B FAM114A1 FAM133A FAM135A FAM13A FAM162B FAM169A FAM171A1 FAM20C FAM237A FAM47E-STBD1 FAM50B FAM53A FAM86B1 FAM86B2 FAM89B FANCD2 FANCG FANCI FAP FAS FAT1 FBXO25 FBXO43 FBXO5 FBXO6 FCGBP FCGR1A FCGR2A FCGR2B FCGR2C FCRL1 FCRL2 FCRLA FECH FEZF1 FGD2 FGL2 FGR FIGNL1 FLRT3 FMN1 FN1 FOS FOSB FOXM1 FOXN3 FOXO6 FRMD3 FRMD4B FRRS1 FUNDC2 FYN FZD2 GABRG1 GABRG3 GALM GAPDH GARIN2 GAS2L3 GBP1 GBP2 GBP3 GBP4 GBP5 GBP6 GCA GCSAM GDA GDPD1 GEN1 GFOD1 GFPT1 GFPT2 GGH GIMAP1-GIMAP5 GIMAP4 GIMAP5 GIMAP6 GIMAP8 GINS2 GINS4 GIPC3 GLCCI1 GLI2 GMPR GNA15 GNAS GNB3 GNGT2 GPAA1 GPAT3 GPM6A GPR132 GPR137C GPR141 GPR155 GPR18 GPR37 GPR50 GPR65 GPR84 GPRC5D GPRC6A GPSM2 GPSM3 GPX4 GRAMD1B GRB10 GREB1L GRIK3 GRIK4 GRIN2A GRK4 GRM8 GRN GSDMA GSTA4 GSTO1 GTF2B GTSE1 GULP1 GYPC H1-0 H2AC18 H2AC19 H2AC6 H2AX H2AZ2 H2BC18 H2BC21 H2BC4 H2BN1 HAPLN3 HASPIN HAVCR2 HCK HEG1 HELLS HELZ2 HES7 HESX1 HFE HIP1 HJURP HLTF HMGB2 HMGB3 HMMR HMSD HOATZ HOOK1 HOXD12 HPGD HSBP1 HSD17B11 HSD3B1 HSP90B1 HSPA1A HSPA1B HSPA6 HSPB6 HTR2B HTR4 ICAM1 ICOSLG IDH2 IFI27 IFI27L2 IFI6 IFIH1 IFIT1 IFIT1B IFIT2 IFIT3 IFITM2 IFNAR2 IFNB1 IFT70B IGF1 IGFL2 IGSF3 IKZF1 IL10RA IL13RA1 IL15 IL17B IL17RC IL17REL IL1RN IL22RA1 IL2RA IL2RB IL4 IMPA1 IMPA2 INCENP INSL6 IPCEF1 IQGAP3 IQSEC2 IRF1 IRGM IRS1 ITFG2 ITGA3 ITGA4 ITGA5 ITGAE ITGAL ITGB5 ITGB8 ITIH5 ITM2B ITPKA ITPRIP IYD IZUMO4 JADE2 JAG1 JAK2 JCAD KAT6B KBTBD11 KBTBD13 KCNH3 KCNH7 KCNIP1 KCNIP3 KCNJ2 KCNJ6 KHDRBS3 KIAA0040 KIAA1217 KIF11 KIF14 KIF15 KIF18A KIF18B KIF1A KIF20A KIF20B KIF22 KIF23 KIF24 KIF2C KIF4A KIF4B KIF7 KIFC1 KIR2DL4 KITLG KLF2 KLF6 KLK1 KMT2D KNL1 KREMEN2 KRT10 KYNU LAG3 LAMA4 LAMB1 LAMB3 LAMC1 LAMP3 LAPTM5 LDHD LFNG LGALS3BP LGMN LHFPL1 LHPP LHX6 LIF LIG1 LILRA5 LILRA6 LILRB3 LIME1 LIN28B LIPA LMAN1 LMNA LMO7 LMTK3 LNPEP LPAR6 LPIN1 LRCOL1 LRFN2 LRIG3 LRMDA LRP1 LRRC26 LRRC4B LRRC4C LRRC75A LRRN2 LSP1 LTA4H LTK LUZP1 LY6E LYL1 LYN LYST MAB21L1 MACC1 MACROD2 MAD2L1 MAFF MAGEA9B MAGED1 MAML2 MANF MANSC4 MAP3K20 MAP3K21 MAP3K6 MAP3K8 MAP4K1 MAPK3 MAPK4 MAST4 MCM10 MCM7 MCM8 MEI1 MEP1B MET METRNL MFSD2A MGLL MID1 MILR1 MKI67 MLKL MMP13 MND1 MNDA MORC4 MOV10 MPZ MRC2 MS4A14 MS4A4A MS4A4E MS4A6E MS4A7 MSR1 MT-ATP6 MT-ATP8 MT-CO1 MT-CO2 MT-CO3 MT-CYB MT-ND1 MT-ND2 MT-ND3 MT-ND4 MT-ND4L MT-ND5 MT-ND6 MT2A MTUS2 MUC13 MX2 MYBL1 MYBL2 MYH1 MYH15 MYO1E MYO1F MYO3B MYO7A MZB1 MZT2A MZT2B N4BP1 NACC2 NAGLU NAP1L1 NAT8 NBEA NCAN NCAPD2 NCAPG NCAPG2 NCAPH NCF1 NCF2 NDC80 NECAB1 NEIL3 NEK2 NETO2 NEURL1B NEURL3 NEUROG2 NEXN NFATC1 NFATC4 NFE2L3 NFILZ NHLRC3 NHLRC4 NHSL1 NHSL3 NINL NLRC5 NMU NOD1 NOSTRIN NPIPB2 NPNT NRM NRN1 NRROS NSD2 NT5C3A NT5DC2 NT5DC4 NTN1 NUB1 NUCB2 NUDT1 NUF2 NUPR1 NUSAP1 NUTM2A NUTM2B NUTM2D NUTM2E NXF3 NXN NXPE4 NXPH4 OAF OAS1 OASL ODF2L OLFML2A OLFML2B OPRM1 OR13A1 ORC1 ORC6 OSMR OSTC OTOGL OXCT2 P2RX5 P4HB PACS1 PAK6 PANX2 PARD6G PARP8 PARP9 PARPBP PASK PAX5 PBK PBX1 PCBD2 PCBP3 PCDH17 PCDH9 PCDHA1 PCDHA10 PCDHA11 PCDHA12 PCDHA2 PCDHA3 PCDHA4 PCDHA5 PCDHA6 PCDHA7 PCDHA8 PCDHA9 PCDHB9 PCLAF PDCD1LG2 PDE8A PDGFRL PDZRN4 PEG3 PELI2 PEX5L PHF19 PHGDH PIDD1 PIF1 PIGT PIK3AP1 PIK3CD PIM1 PIMREG PIN4 PIP5K1C PIP5KL1 PITPNC1 PITX1 PKD1L1 PKD1L2 PKHD1L1 PKIA PLA2G4D PLAAT2 PLAAT4 PLAC1 PLAUR PLCB1 PLCXD1 PLD5 PLEK PLEKHA5 PLEKHA8 PLEKHG7 PLEKHN1 PLEKHO1 PLEKHO2 PLIN4 PLK1 PLK3 PLK4 PLPP2 PLPP5 PLS1 PLSCR1 PLXNB3 PM20D2 PML PNOC POC1A PODXL POLQ PPIB PPM1J PPM1L PPP1R18 PPP1R26 PPP1R3E PPP1R3F PPP2R2B PPP2R3B PRADC1 PRAMEF12 PRAMEF7 PRAMEF8 PRC1 PRDX5 PRICKLE1 PRIM1 PRKAR2B PRKCA PRKCB PRKCD PRKD2 PRKN PRLR PRMT8 PROCR PRODH PROK2 PRR11 PRR15 PRR33 PRR5 PRR5-ARHGAP8 PRRG4 PSMA8 PTGIR PTPN6 PTPRK PTPRU PTTG1 PTX3 PXDNL PXMP2 PYCR1 RAB11A RAB20 RAB29 RAB36 RAB37 RAB38 RAB8B RACGAP1 RACK1 RAD51 RAD51AP1 RAD51B RAD51C RAD54L RALB RALYL RAP2A RARRES2 RASGEF1B RASGRP1 RASSF2 RBM3 RBM38 RBM43 RBPMS RDH10 RDH12 RDM1 RECK RECQL4 RENBP RESF1 RFPL4B RGL1 RGS1 RGS13 RGS22 RHBDF2 RHNO1 RICTOR RIGI RILP RIMBP2 RIMBP3 RIT2 RNASE4 RNASE6 RNASEH2A RNF149 RNF157 RNF180 RNF19B RNF213 RNF39 RNF43 ROPN1B ROS1 RP2 RPL10 RPL22L1 RPL3 RPL5 RPL7 RPL7A RPLP0 RPN2 RPS2 RPS3A RPS4X RPS8 RRAS2 RRM1 RRM2 RSAD2 RSPH3 RSPH6A RSPO1 RTCB RTN4RL1 RTP4 RUBCN RUFY3 RUMY1 RUMY2 RUMY3 RUMY4 S100A4 S100A5 S100A7A SAA1 SAA2 SAA2-SAA4 SACK1D SAMD12 SAMD4A SAMD9 SAMHD1 SAMSN1 SAPCD2 SAT1 SATB1 SCN10A SCUBE1 SDC1 SDS SDSL SEC11C SEC16B SEC61A1 SEC61B SEL1L2 SEMA5A SEPTIN1 SEPTIN3 SERF2 SERPINA1 SERPINB8 SERPINE1 SERPING1 SERTM2 SESN3 SFMBT1 SFMBT2 SFRP1 SFTPD SFXN3 SGCB SGCD SGO1 SGO2 SH3BP1 SH3D19 SH3PXD2A SHANK2 SHCBP1 SHISA3 SHMT2 SHROOM1 SHTN1 SIDT1 SIGLEC1 SIRPA SIX1 SKA1 SKA2 SKA3 SKIDA1 SLA SLAMF6 SLAMF7 SLC11A2 SLC15A3 SLC16A12 SLC16A7 SLC16A8 SLC17A1 SLC17A5 SLC18A1 SLC25A21 SLC25A28 SLC25A6 SLC26A4 SLC2A4RG SLC35F4 SLC35F5 SLC37A1 SLC43A2 SLC5A1 SLC6A3 SLC7A7 SLC8A2 SLC9A9 SLCO2B1 SLFN12L SLFN5 SLIT3 SMAD3 SMC2 SMC4 SMDT1 SMIM44 SMTNL1 SMYD2 SND1 SNRNP48 SNRPN SNURF SNX22 SNX29 SOBP SOCS1 SOCS7 SPAG5 SPATA13 SPATC1L SPC25 SPCS3 SPECC1 SPEF2 SPHKAP SPI1 SPIB SPIN1 SPIN4 SPINT1 SPON1 SPP1 SPR SPRED1 SPRR2A SPRR2E SPTA1 SRD5A3 SRGAP2B SRGAP2C SSR2 ST8SIA4 STAC3 STAG1 STAG3 STAP1 STAP2 STARD13 STARD8 STBD1 STIL STK32A STMN1 STMN3 STPG3 STT3A STX3 SUSD1 SVIP SWAP70 SYBU SYN3 SYNDIG1 SYNE4 SYNJ2BP SYNPO2 SYT16 SYTL1 SYTL5 TAF9B TAFA2 TAFA5 TAGAP TAS1R1 TASL TBC1D4 TBC1D8B TBX19 TCEAL3 TCF19 TCF7L2 TCN2 TDO2 TDRD1 TENM3 TENT5A TES TEX29 TFAP2C TFEC TFF2 TGM2 THEMIS2 THRB THTPA THY1 TIAM1 TICRR TIMELESS TIMMDC1 TIPARP TIPE1 TIPE3 TJP2 TK1 TLCD3B TLCD4 TLDC2 TLN2 TLR3 TLR4 TLR7 TMC6 TMCC3 TMED10 TMEM106A TMEM106C TMEM108 TMEM132A TMEM132B TMEM150B TMEM150C TMEM171 TMEM179 TMEM229B TMEM263 TMEM38B TMEM39A TMEM62 TMEM92 TMIGD3 TMPO TMPRSS3 TMX4 TNFAIP2 TNFAIP3 TNFRSF10D TNFRSF12A TNFRSF17 TNFRSF1A TNFRSF1B TNFSF10 TNFSF13B TNIK TNNT1 TNNT3 TNS1 TOB1 TOP2A TOP2B TOR1B TOX2 TP63 TPH2 TPPP TPX2 TRABD2B TRAFD1 TRAIP TRANK1 TRAPPC3L TRAT1 TREML2 TRHDE TRIM2 TRIM21 TRIM22 TRIM31 TRIM38 TRIM45 TRIM5 TRIP13 TRIP6 TROAP TRPM3 TRPV3 TSGA13 TSPAN7 TTC21A TTC22 TTC29 TTC3 TTK TTLL7 TTYH2 TUBA1B TUBB TUBB2B TUBB3 TXNDC16 TXNIP TYMS UBA7 UBE2C UGT3A2 UHRF1 UNC13C UQCC6 USE1 USP15 USP18 UTRN UTY VAT1 VAX2 VEGFB VSIG10L VSX1 VWA2 VWF WDR62 WDR76 WDR86 WHRN WIPF1 WNT10A WNT7B WNT9A WWOX XCR1 XKR5 XRCC2 ZBP1 ZBTB18 ZBTB32 ZBTB7C ZC3H12C ZC3H12D ZCCHC2 ZCCHC24 ZFHX3 ZG16B ZIM2 ZNF106 ZNF19 ZNF267 ZNF300 ZNF331 ZNF350 ZNF367 ZNF438 ZNF462 ZNF519 ZNF541 ZNF629 ZNF710 ZNF726 ZNF727 ZNF804A ZNFX1 ZP3 ZSCAN20 ZWINT
Column: 41467_2024_48327_MOESM8_ESM.csv--Unnamed_0

Genes (517): A4GNT AADACL4 ABCA12 ABLIM1 ACP7 ACSS3 ACTN3 ADAM12 ADAM18 ADAMTS2 ADCY8 ADGRG4 ADHFE1 ADRA2C AFAP1L2 AFF3 AFG1L AGO2 AHNAK2 ALAS1 ALDH1A1 ALDH1L1 ALPI ANKRD33 ANLN ANO2 APOBEC1 ARHGAP11A ARHGAP20 ARHGAP39 ASF1B ASIC1 ASIC2 ASPM ASRGL1 ATP6V0D2 B4GALNT2 BAHCC1 BCAS1 BECN2 BEST3 BICRA BIRC5 BIRC7 BLACAT1 BLM BMP8B BPIFC BRIP1 BSPH1 BUB1B C19orf73 C1QL4 C1orf35 C5orf47 C7orf33 CA10 CABP7 CACHD1 CACNA1E CACNA1I CAPN14 CARMIL2 CARMIL3 CBLIF CCDC148 CCDC152 CCDC187 CCDC6 CCDC87 CCDC92B CCL16 CCNB1 CCNB2 CCR5 CD209 CDC20 CDC42EP5 CDC45 CDC6 CDCA2 CDCA5 CDCA7 CDH13 CDH22 CDH4 CDHR1 CDK1 CDK19 CDT1 CENPF CENPK CENPM CEP55 CERS3 CERS4 CFAP46 CHL1 CIAO3 CIT CKAP2L CKM CLEC4C CLSPN CMTM4 CNIH3 CNTN3 CNTNAP2 COL11A1 COL19A1 COL6A6 CPA4 CRP CRX CST9L CTBP2 CXCR4 DCAF8L2 DCP2 DDC DDX60L DEPDC1 DEPDC1B DEPDC7 DHRS3 DIP2C DLGAP1 DLGAP5 DLK1 DLX1 DLX3 DMD DNAH14 DOK5 DSCAML1 DSCC1 DTL DUSP13B DZIP1L E2F1 E2F2 EBF2 ECEL1 EDA EDAR EGFL7 EMCN EMX2 EPB41L3 EPS8 ESPN ETV4 EVX2 EXO1 EXOC3L2 F13A1 FA2H FABP2 FAF1 FAM111B FAM124B FAM181B FAM20C FAM50B FBLN7 FBXL16 FBXO39 FDX1 FGF23 FGF7 FOXO6 FTHL17 FYB2 GABRG1 GABRG3 GALNTL5 GFI1B GFPT2 GGH GINS1 GINS2 GINS4 GIPC3 GLI2 GLTPD2 GNG4 GRAMD1B GRB10 GRIK3 GRIN2A GRIN2B GRK7 GSG1L GTSE1 GULP1 H2BN1 HAGHL HEG1 HES7 HJURP HMMR HMX1 HOATZ HRH1 HSD11B1 HSD3B1 HSD3B2 IDUA IFI44 IGDCC3 IGSF21 IL17REL IL20 IQGAP3 KAT6B KBTBD13 KCNG3 KCNH3 KCNIP1 KCNJ1 KCNJ6 KCNN2 KCNT1 KIF14 KIF18B KIF1A KIF20A KIF23 KIF2C KIF4A KIFC1 KLC3 KLHL30 KLK7 KNL1 KPRP KRTAP5-1 KRTAP5-2 KRTAP5-4 LAMA4 LAMB1 LCE1C LCP2 LDB2 LEMD1 LHFPL1 LHX6 LIN7A LPL LRCOL1 LRFN2 LRGUK LRIG2 LRP1B LRP3 LRRC2 LRRC4B MAGEA4 MANSC4 MAPK4 MCM10 MCM2 MCM4 MCM5 MELK MKI67 MMP26 MMP3 MND1 MPO MS4A4A MS4A4E MSLN MTUS2 MUC1 MYBPC2 MYO1E MYO5C MYT1 MYT1L MYZAP NACC2 NALF1 NAV3 NCAN NDC80 NECAB2 NEK2 NFATC1 NFIC NHS NINL NPM2 NR4A1 NRP1 NT5DC4 NTN1 NTSR1 NUSAP1 NXPE4 ODAM OLFML2B OR3A2 OR51E1 OR51G2 OR6N2 ORC1 ORC6 OXCT2 P2RY6 PBK PBX1 PCDH10 PCDH17 PCDH19 PCDH7 PCDHA1 PCDHA10 PCDHA11 PCDHA12 PCDHA2 PCDHA3 PCDHA4 PCDHA5 PCDHA6 PCDHA7 PCDHA8 PCDHA9 PCLAF PCP4 PDE1C PDGFA PDILT PEBP4 PEG3 PHLDA1 PIP5K1C PITPNM2 PITX1 PIWIL1 PLA2G4D PLD4 PLK1 PLK4 PLPP2 POC1A PPP2R2C PRAMEF12 PRAMEF7 PRAMEF8 PRC1 PRDM16 PRKCA PRKCH PRMT8 PRODH PRR11 PRR9 PTCHD4 PTGFR PTK2 PTTG1 RAD51B RALYL RAP1GAP2 RASSF6 RBFOX3 RBPMS RENBP RFX4 RFX6 RGS7BP RIMBP2 RIPK4 RIPOR3 RNF133 ROPN1L ROS1 RRM2 RSPH6A RSPO1 RTEL1 RTL1 S100A7A S100Z S1PR4 SACK1E SCARA3 SCN3A SEL1L2 SEMA3E SERPINB7 SFRP1 SGO1 SHANK1 SHCBP1 SI SKA3 SLAMF6 SLAMF9 SLC15A1 SLC15A5 SLC16A5 SLC17A1 SLC18A1 SLC25A21 SLC25A30 SLC26A1 SLC2A5 SLC35F4 SLC43A2 SLC5A1 SLC5A4 SLC7A8 SLC8A2 SLIT3 SMIM44 SMOC2 SOBP SORL1 SPAG5 SPATA13 SPIB SPOCK1 SPON1 SPRR1B SPRR2A SPRR2E SPX SRGAP1 SRPX ST6GALNAC3 STIL STMN1 STMN3 STOX2 STXBP5 SUGCT SULT1E1 SUSD3 SYT12 SYTL4 TANC1 TAS1R1 TBC1D8B TBX3 TBX4 TBX5 TBXA2R TDRD1 TDRD10 TEAD2 TEDC2 TENM2 TEX29 TGM6 THRB TIPE3 TK1 TLCD3B TLE2 TMC2 TMEM100 TMEM108 TMEM132D TMEM150C TMEM179 TMEM182 TMEM26 TMPRSS2 TNFRSF19 TNFRSF21 TNIK TNNT3 TOP2A TPH2 TPO TPX2 TRABD2B TRHDE TRIB2 TRIP13 TROAP TRPM3 TRPM4 TSGA13 TSPAN10 TTK TULP4 TWIST2 UBE2C UBE2T UHRF1 UMOD UMODL1 UST UTY VAX1 VAX2 VSX1 VWA2 VWA3A WDR72 WDR76 WFDC1 WNT7B WNT9A XAF1 XKR5 XRCC2 ZEB2 ZFHX3 ZIM2 ZNF19 ZNF367 ZNF564 ZWINT
Column: 41467_2024_48327_MOESM9_ESM.csv--Unnamed_0

Paper: PMC11099140
